Paper: PMC10835813
Source: Rummagene, which extracts columns of genes from supplementary tables. Genes are given as human symbols even where the study used another organism, and not in the table's order.

Column: 12931_2024_Article_2703.nxml-Table_1-Gene
Genes (16): IL6R, IL10RA, IFNG, STAT3, MSRB3, BCL2, EDN1, SOD2, DRAM2, VDR, FOXP3, NLRC5, TRIAP1, IRF4, COL4A3, CCR2
